Paper: PMC4139084
Source: Rummagene, which extracts columns of genes from supplementary tables. Genes are given as human symbols even where the study used another organism, and not in the table's order.

Column: JIR2014-849720.nxml--Angiogenic_ELR
Caption: The CXC chemokine family comprises angiogenic and antiangiogenic chemokines (**Table 1**)  Angiogenic and antiangiogenic members of CXC chemokine familyCXCL4CXCL9CXCL10CXCL11CXCL14
Genes (7): CXCL8 CXCL3 CXCL5 CXCL1 PPBP CXCL2 CXCL6

Column: JIR2014-849720.nxml--Antiangiogenic_non-ELR
Caption: The CXC chemokine family comprises angiogenic and antiangiogenic chemokines (**Table 1**)  Angiogenic and antiangiogenic members of CXC chemokine familyCXCL4CXCL9CXCL10CXCL11CXCL14
Genes (5): PF4 CXCL10 CXCL14 CXCL9 CXCL11
